Paper: PMC7787598
Source: Rummagene, which extracts columns of genes from supplementary tables. Genes are given as human symbols even where the study used another organism, and not in the table's order.

Column: 13578_2020_516_MOESM7_ESM.xls-Sheet1-Additional_file_7_Additional_Table_S4_Gene_expression_profiling_DEGs
Caption: based on the raw data. The gene expression profiling was available in Additional file **7**  Additional file 7: Table S4. The gene expression profiling of hESC-MSCs and hiPSC-MSCs
Genes (1023): PAPPA2, ZNF521, NMNAT3, SULT4A1, DCSTAMP, THBD, LRRC70, NUTM2D, NRGN, ARHGAP6, TG, HES4, NXPH4, IBSP, ZP3, FKBP1C, IL32, TNFSF10, FOXD4, CHL1, ZNF235, VAT1L, EGR1, COLEC12, SSUH2, ZNF718, FZD9, SLITRK6, ALX4, GUCA1A, TMC6, LRRC37A, GUCY1B1, IFITM1, FIBCD1, FHIT, MYO3B, ANKRD22, CNTNAP4, ADCY10, NCAM1, ADAM32, MX2, COL18A1, SPON1, SPINK6, CARNS1, TTLL11, TP53TG3D, A4GNT, DEF6, CHRM3, ANXA8L1, EXO1, EGR2, IGFBP3, STXBP5L, SLAMF9, NMNAT2, SLC35F2, DACH2, NAT16, CCZ1B, SLC38A1, SYNM, RASSF10, TGM1, ZNF726, SLC5A3, HSPB6, RIMS1, VIT, SPX, NME5, ITGA6, ADM2, CASKIN1, GLDN, GSTT2, STEAP2, NGF, PPFIA2, CADPS, RBP4, ADAMTS3, IL15RA, MYBPH, SMIM11, PORCN, LMTK3, CLDN4, FSD1, TNFRSF10A, NTS, CCL20, FRMD4B, THRB, PENK, MMP13, ANXA10, LPAR4, PHYHD1, MCF2L2, CACNG8, MXRA5, FREM3, VSIR, TBC1D3F, AFAP1, TNFRSF1B, AMTN, ZMYND12, HERC6, MUC20, PYGM, SLC16A9, FOLR3, AHNAK2, SCGB2B2, SMIM43, PLAT, RGS18, ZIC4, DAW1, FAM162B, FMOD, LHFPL1, ESM1, PLCH2, RARRES2, AIM2, LRRTM4, CHST15, SEMA6D, SHOX2, FRZB, L1CAM, CEND1, TRPM2, ZNF551, LCE2A, FGFR2, TNC, TAFA5, PECAM1, EDNRB, GLI2, GOLGA8O, FBLN1, GPCPD1, IL20RB, PAQR5, RASL11A, SCN11A, NEFM, PTPRN, IL33, NR1I3, NLGN4X, VCAM1, CPA4, HRNR, HMOX1, IL7R, EPHB2, CRABP2, SERPINA10, TNFRSF18, HOXD9, RSAD2, IRX2, EDN1, CST2, SOD3, MMP1, FZD5, CERS1, SERPINB4, DAAM2, CFAP221, PDCD1LG2, SHISAL1, STMN2, NPIPA7, KIT, RUNX1T1, NPTXR, C11orf21, IRAK3, FAM237B, GRIA1, ZMAT4, VAMP8, POU2F2, JPH1, PEX11G, LRRC17, MASP1, ADAMTS5, NKX3-2, CD24, WNT7B, ADGRF5, NPIPB2, SLC23A1, ISLR2, IRF6, DUSP8, FBXO2, NOS3, ITGA8, FBN2, ATL1, TCIM, WHRN, RCSD1, PNMA2, PPP1R14A, TIGD7, MFAP5, GRK5, PLEKHN1, FST, CRACR2B, FAM20A, DEPTOR, SLC22A15, ZNF763, SH3BP1, NPR3, CENPU, PAFAH1B3, PDE11A, SPON2, HCST, EIF3C, GPR183, CRHBP, SORBS1, TRPC3, ICAM2, ZDHHC14, FIBIN, KREMEN2, RELN, BRINP1, VEGFC, ELFN2, MBP, MACROD2, RANBP3L, MEOX2, ACTA2, AFF2, MYOCD, C4orf33, ZP1, RGS9, FAM167A, CGREF1, TDRD9, GOLGA8R, KRT1, ENPP5, FAM241B, CAP2, GPSM3, HOXA4, ERBB4, C5orf46, DHRS9, ATP2A3, MIF, MSLN, OSTN, ADCY1, LBP, CISH, DDX43, NOVA1, CD68, ROBO2, MX1, LAMC2, C6orf141, VWDE, SYT15B, RNF43, GJC2, NHLRC4, ADAMTSL4, HYDIN, KCNQ3, B3GNT5, H3-4, TEK, CCDC68, RPS28, TMTC1, HOXA5, MMRN2, TM6SF2, PLPPR4, CTXN1, RNF183, SLFN11, ADAMTS18, CYP2W1, MARCKSL1, CACNG6, C8orf58, GBP5, OXTR, NRXN3, ZNF296, DCDC1, FOXQ1, LRRC37A2, OSBPL10, SOHLH2, ASB5, B4GALNT3, TMCC3, CCND1, SPATA22, KIRREL3, LMCD1, PODXL, CTLA4, IRAG1, C11orf71, CES1, S1PR3, SMIM1, PSORS1C1, LEF1, CARD11, TSPAN18, FOXD4L4, ACAN, NAIP, NINJ2, ZNF233, ARHGDIB, TECTB, DYSF, ACSM5, TBX18, KRT7, GARIN5A, GPR39, NKAPL, TMEM150C, CDH11, PRKAR2B, PAX9, LDLRAD4, GP5, IGF2BP3, MN1, HSD17B8, LRRC3, PNPLA5, NFE2L3, LVRN, INHBB, CMKLR1, ANGPTL5, CCKAR, HAAO, GLIS1, IL31RA, C17orf113, CAVIN2, SGCD, EMB, ACSL5, SHROOM3, TMEM45B, DRD2, S1PR5, RUNX3, PGF, ARHGAP36, RHOJ, COL15A1, CHI3L1, INKA2, CARMIL2, ANKRD2, DYNLT5, ABTB2, CHRFAM7A, SULF2, ERAP2, SERPINA1, DDO, PTGS2, NOXO1, AIFM3, IFT70B, CFHR1, SAMD11, PAX8, EVI2A, COX6B2, FGF12, RNF128, ZNF793, TWIST2, GABRB2, SUPT3H, ANO1, CCDC190, CAMK1D, SCIN, TENT5B, CTSC, SPATA9, SERPINF2, NTSR1, RGPD1, LTF, MUC5AC, GRIN2D, CGB8, GDF6, AKAP19, MPO, KIF5A, CBLN3, ANK1, OAS2, ZBTB42, TFAP2A, PNMA8B, CASTOR1, IL17D, RGPD2, CYP19A1, LRRC66, PEX5L, TFAP2C, TNFRSF19, CTSH, CREB5, CYP2A7, FRY, RSPO4, ABI3BP, CNTNAP3C, HTR2A, TGFA, TMT1B, SYCP2, C1QL3, HLA-DQA1, SYT5, PSG4, SFRP4, MAP3K9, CSPG4, DNM3, ZC3H11B, SYT17, MARK1, MUC13, SYT1, ODAPH, SLC14A1, CKM, ZNF578, AGT, SAMD14, APCDD1L, HLA-DRB1, FAM156A, MTUS1, ENTPD3, CLIC3, SPDYE2B, RND2, CD38, MRGPRF, ULBP1, CCN6, SIRPB1, ZMAT1, RHCG, PLD5, SH2D2A, C11orf42, STAB1, TIPE3, IMPA2, DNAH10, PDE4C, FER1L6, ANKRD1, FBXO39, APLP1, ADGRF4, AJAP1, SAMD9, TAFA3, CCDC183, ICA1, PNLDC1, EPHA3, SLC37A2, LOC102724428, SERPINF1, IGFBP5, SIM1, FAXC, PIK3R6, MRAP2, ACVRL1, ALOX15B, ACOT4, APOL1, CAMK2B, PSG5, DMGDH, LZTS1, CFI, SCAMP5, SLC10A1, SLC2A9, ITPRID1, KRT86, ENPP3, ZNF454, MEST, ARHGAP28, CST1, PCDHGB6, ANKRD24, HEPH, COL9A3, AFG1L, EBF4, SHC2, KRTAP1-1, GPER1, LIF, RAB39B, PCDHGA8, RGCC, TMEM200C, TDRP, CFH, PRSS23, FAM89A, ARNT2, OTULINL, OLFM2, KLC3, PIK3R5, SCN9A, PDE6G, DMBT1, SOX21, NECTIN4, EFHB, CD36, PPP1R13L, TBXAS1, MEGF10, NUP210L, TMEFF1, UCP2, SSTR1, BACE2, SFRP1, SLC29A4, ANGPTL1, MME, TSPAN32, SLC1A3, CCIN, HTR1F, COL10A1, TAGLN3, ITM2A, NR1H3, SLC24A3, LACC1, COL22A1, PAMR1, WDR86, BST1, MYH14, CHRM2, TTYH1, IL7, ARHGEF4, LRRC2, MDFI, MAN1C1, FAIM2, NECAB2, COX7A1, MGP, RNF144A, RASSF7, IL17RE, BCL2A1, CBS, TXLNB, ACP3, PTGS1, CLDN14, PLPPR3, AURKC, GALNT15, CASP10, KNDC1, ADRA2C, SSC5D, HLA-DRB5, CALY, ZBTB20, MTCP1, KHK, RBM20, CNIH2, PRR36, RBM44, MECOM, LIPC, DUSP2, ADGRG2, ZNF93, TMEM171, BMP4, EFR3B, MFAP2, PCDH19, GBGT1, SLC6A1, ST8SIA4, PSAT1, GGN, LRIG1, NYAP1, IFNA1, RASGRP4, CFAP299, SYNGR3, KCNH2, ROBO3, HOXB9, NCAM2, ANGPT2, LHX6, LRP4, PKD1L1, KRT81, COL25A1, DSG2, SMIM5, SELENOP, PEG10, NDP, CDK18, ADGRL4, CLXN, FNDC11, ARHGAP33, NYNRIN, USP18, PELI2, THNSL2, RGL3, CGNL1, SOX5, CMPK2, TRH, CA2, SYBU, KLRD1, SAMD9L, ACKR3, TINAGL1, TMEM156, CSTA, LRRTM3, MGAT5B, DOK6, NTF3, NEFL, SLC7A14, AKR7L, CNTN3, KRABD1, OR2AG2, DDIT4L, PDE1C, FBLN2, DCLK1, BDH1, KCNS2, EPM2A, ATP8A2, GIPC3, TNS1, IGFBPL1, MICAL1, MRPS6, SEPTIN6, MGST1, CPNE7, SLC2A6, EPHA5, PTPRN2, GABRB1, TCF21, MYCT1, GAS2L2, ITGA7, RERG, SETD9, PDK4, IL36B, C11orf96, ARG2, EREG, SLC7A5, CHN1, IGSF1, PLEKHG3, LAMA5, FSD2, PODNL1, DRD4, PLEKHA6, CNTNAP3, CDH6, ALDH1A1, LOC102723713, SECTM1, SEMA3F, ROM1, SLC4A11, TP53TG3, LIN7A, HAS3, ACACB, TMEM37, BLK, ZNF732, BST2, PLSCR4, ADAM28, GABRA3, SERPINA9, TGM2, RAB15, CCL5, SERTAD4, ESR1, NRK, CXCL9, ARHGAP20, FNDC1, ZNF34, SLC8A3, MAGED4, CFAP157, NPTX1, ADGRG6, FAM174B, EFNB2, PLAC8L1, H2BC21, SLC17A7, GIPR, SYT12, TNXB, PTGIS, BHMT2, CHRDL1, UNC5C, MGAM, SPTBN4, CDC50B, MCHR1, GJB2, ROR2, CPXM2, TUBB2B, PPP4R4, PRKG2, WSCD1, CTSS, CAND2, FOXP2, SCUBE3, PGR, ADD2, LRRN1, MTARC1, FAM131B, DLK1, SPESP1, RGS4, ELMOD1, CNTNAP3B, AADAC, BARX1, TMEM121B, PLA2G5, PDE6C, CTSK, PTGER1, OAS1, ISM1, CALB2, NET1, HHIPL2, GDF5, GRIN2A, RAP1GAP2, FGD4, ARL17A, TCEAL7, ITGB2, TIMP3, PAQR6, ECHDC3, CPE, TBX6, SLC15A5, KCNJ2, KCNMB4, RGS7BP, INSIG1, CSMD2, RCAN2, EFNA5, ZNF334, CCDC148, AGAP9, AGBL3, SLC37A1, SRRM3, FAT2, CYTIP, ZIC1, WNT2, FAT3, BRSK2, PRNP, PDE3A, PRR29, ECM1, ADCY3, KCNAB3, SLC39A8, BTN3A2, GABRB3, RTN4RL1, TOR4A, STK32B, IFI27, CCN4, CCDC102B, GBP3, RASIP1, LYPD1, NGFR, ZNF365, GARNL3, GPNMB, CYB5D1, RAC3, C1S, SLC13A3, TRPC6, PTGER3, SNTG2, CELSR2, IGFBP2, SLCO5A1, SIPA1L2, CSDC2, PHF24, LIMS2, ABCA13, HEYL, NUTM2G, IGFBP1, RPS6KA5, ROS1, GSTT2B, SCARA5, CLSTN2, LY6K, SMOC1, PCOLCE2, OGFRL1, IQSEC3, TCAP, MYO5C, DNAH5, SLC6A17, COL21A1, HLA-DOB, SLITRK4, PDE10A, KCNJ12, DLGAP3, LRRC15, NNMT, CCDC144A, USP2, PADI2, AKR1C1, TMEM26, NETO2, TM4SF20, MUC6, TNIP3, RADX, CEMIP, FAM131C, HOXB13, CLCA2, HNMT, RBM24, SARDH, IL13RA2, KLF8, EEF1A2, ULBP3, FZD4, GPAT2, FAM43B, RTP4, PCSK4, KRT18, GSTM1, OLFML2A, ANKRD33B, DUSP15, BEX4, CCDC8, GDF10, KCNK15, ADCY4, STAC2, COXFA4L2, PCDHA10, SYN1, SLC26A5, CD300C, TRIM58, FTCD, LIMCH1, SYNPO2, GPRC5D, PLIN1, MFSD6, AKAP3, SUSD2, FERMT3, STAC, RMDN2, KCNJ6, ABCC12, GGT5, KRT79, SERPINA12, ISG15, CPN2, MCOLN2, ZNF391, CCL26, REEP1, B3GALT2, CXCL11, FOXG1, CAPN12, COMP, CFAP69, IRX1, PTPRD, CDH10, SVIP, PABPC4L, ADAMTS4, AGTPBP1, SLC2A14, CBX2, XAF1, TNIK, ADA2, NEURL3, DIO2, NPIPA2, TMEM154, BAALC, STEAP3, HSD17B14, TMEFF2, TSHZ2, KLHL30, DMC1, PCBP3, CD163L1, OLFML3, GDNF, RDM1, KLF15, GASK1A, RIMS3, THBS2, RCOR2, TNS3, RHOU, SHISA2, KRTAP2-4

Column: 13578_2020_516_MOESM6_ESM.docx-1-Gene
Caption: For hPSC-MSC differentiation, hPSCs were seeded on GFR (Corning, New York, USA)-coated **6**  Additional file 6. Additional procedures, additional references were listed
Genes (14): NANOG, ACAN, ADIPOQ, RUNX2, VIM, ENG, PAX6, NT5E, GATA2, BGLAP, SOX9, POU5F1, COL2A1, SOX2

Column: 13578_2020_516_MOESM6_ESM.docx-3-Name
Caption: For hPSC-MSC differentiation, hPSCs were seeded on GFR (Corning, New York, USA)-coated **6**  Additional file 6. Additional procedures, additional references were listed
Genes (6): NANOG, GATA2, PAX6, VIM, FN1, SOX2
